Paper: PMC9731433 (part 2 of 2)
Gene lists read by software from the paper's tables and supplementary files (Rummagene). Names were converted to human gene symbols, whatever the organism studied; row order is not kept.

Column: pgen.1010470.s002.txt--geneSymbol
Genes (453): GATA1 CTCFL SP2 POU3F1 CENPB FOXK1 SRY HNF4G NR6A1 MZF1 LBX2 MITF DBP LHX6 MEF2A JUND FOXP1 TBX20 ELK1 HNF1A PTF1A ONECUT1 ZNF143 MLX KLF16 TEAD1 ATF6 ZIM3 ZNF85 ZNF18 ONECUT2 RHOXF1 PDX1 IRF4 MEF2D HSF1 BCL6B NR4A1 NFYB PROP1 RFX5 ZNF146 DLX3 EBF1 MEF2C BCL6 ZNF41 TFDP1 HOXC10 FOXK2 GATA6 ELF2 ATF1 GRHL1 EPAS1 MEOX1 SOX17 SMAD2 ESX1 MXI1 TWIST1 NFIA E2F4 RORC CREB3L1 POU3F2 EGR2 PHOX2A KLF9 MTF1 HIC2 USF1 MYOD1 CTCF PPARA HIF1A RUNX1 TP73 CDX1 TP53 ESRRG GABPA ZFX LHX3 ISL1 TFEB TBX3 FOXO1 ZEB1 PAX9 TFE3 NR2F1 FOXA1 AR CREM TAF1 NOBOX E2F2 CDX2 ELF4 SPIC RFX2 IRF7 FLI1 ZBTB7B YY2 GLIS1 PRDM6 AHR PITX3 LEF1 ZFP82 POU4F2 ETV6 NFYA NKX3-2 TFAP4 TFAP2B REST ZNF384 RXRG SIX1 NFE2 E2F5 PKNOX1 ZNF740 ZFP28 BHLHE23 RFX4 TGIF1 RORB ZNF263 ATF4 EOMES CREB1 HMBOX1 GLIS3 CUX1 IRF5 FOXA3 ZFP42 ZNF76 PBX1 OSR2 FOXP2 E2F8 SOX2 STAT4 GLIS2 ARNT GSX1 MAX HINFP ZBED1 NHLH1 TCF7 NANOG ELF5 MEIS2 HOXD12 TBX21 FOXM1 HIC1 EN2 GATA3 NRL PPARG FOXJ2 GCM1 SMAD3 MSC ESRRA FOXH1 SOX4 ZBTB7C POU2F2 FOXO3 KLF1 NR1H4 NEUROG2 STAT6 EMX1 KLF13 EGR4 SP4 RELA ZIC1 CLOCK REL CEBPB SPIB SREBF1 INSM1 FOXI1 KLF6 POU3F3 FOXQ1 GSC NFE2L2 HNF4A MAF HOXA2 NFKB2 SOX15 NOTO PRDM1 NR2F2 RARA SOX8 NFIX GSC2 RBPJ GFI1B SALL4 TEAD2 NR4A2 HOXA13 POU5F1 KLF14 DMRT3 MAZ E2F3 NR1D1 IRF8 MECOM FOXF2 CEBPG MEOX2 TCF12 BACH1 SP3 SIX2 TFCP2 NR5A2 HOXA10 BACH2 SOX13 POU3F4 MYF6 E2F6 XBP1 NKX2-8 OLIG3 HESX1 ATF2 ID4 HLF MEF2B MYBL1 PBX2 NR1I2 CRX NFATC3 MYOG SPI1 TGIF2 HSF2 BHLHE22 SCRT2 STAT1 IRF9 GSX2 JUNB BATF RARG RFX1 BHLHE41 TBXT EGR3 ATF3 PAX1 SCRT1 BMAL1 MBD2 HES5 ERG FOXC1 DUX4 HOXC13 IRF3 POU6F2 RAX GBX1 NFYC IRF1 SOX21 OLIG1 VDR GCM2 TFAP2C FOSL1 ERF MAFB PLAG1 ESR1 HEY1 BATF3 KLF5 ESR2 MNX1 NR1H3 SOX3 FOXB1 CEBPA RUNX3 ZIC4 E2F1 FOXA2 SPDEF NKX2-3 GLI2 POU4F3 ZNF8 POU1F1 CEBPE NR3C2 KLF8 SOX9 HOXC12 NFIL3 OVOL1 FOXC2 SP1 HOXD13 NR3C1 ETS1 TBR1 PAX6 ZBTB7A GFI1 TEAD4 MAFG MAFK EVX2 RREB1 FEV HES7 CEBPD ZBTB33 ZSCAN4 ETV1 NR1I3 PBX3 ZNF282 NFKB1 SOX10 ZIC3 HOXB13 LHX2 EVX1 EMX2 RXRB JDP2 JUN ALX1 ZBTB6 LYL1 PAX5 GLI3 SRF DUXA NR2E3 PROX1 HSF4 WT1 ETV4 SREBF2 AIRE KLF4 FOXJ3 STAT2 ZBTB18 YY1 ETS2 MYCN TP63 FIGLA ATOH1 NRF1 EHF TBX19 TAL1 TCF4 GATA2 RORA ELF3 TBX2 ESRRB SNAI1 RUNX2 CSTA MNT NFIC SP8 TBP CREB3 SNAI2 KLF15 ELF1 GATA4 PATZ1 KLF12 OTX2 FOS TCF3 PAX7 MAFF MYC ONECUT3 ZNF24 NEUROD2 ATF7 POU4F1 ALX3 BHLHE40 HOXB3 POU2F1 MEIS1 EGR1 MYBL2 ASCL1 E2F7 NR2C1 TCF7L1 NEUROD1 RXRA PKNOX2 OLIG2 BARHL2 ELK4 HEY2 TCF7L2 GBX2 USF2 TFAP2A RFX3 ZNF410 ETV5 TEF MYB NR2C2 ETV2 VEZF1 KLF3 SMAD4 RELB STAT3 IRF2 FOSL2 THAP1 FEZF1 GRHL2 HNF1B
